Source: Rummagene, which extracts columns of genes from supplementary tables. Genes are given as human symbols even where the study used another organism, and not in the table's order.

Genes (6): CCL2, GAPDH, ICAM1, IL1B, IL6, VCAM1
Column: 12884_2026_9456_MOESM2_ESM.xlsx-Sheet1-Unnamed_1

Genes (10): BPTF, CBX3, CBX5, CHD8, JMJD1C, KMT2C, KMT2D, NSD1, SIRT1, SMARCA2
Column: 12884_2026_9456_MOESM5_ESM.xlsx-Sheet1-Unnamed_2; 12884_2026_9456_MOESM5_ESM.xlsx-Sheet1-Unnamed_4

Paper: PMC13508453
